Gene lists read by software from the paper's tables and supplementary files (Rummagene). Names were converted to human gene symbols, whatever the organism studied; row order is not kept.

Genes (14): ABAT, ADSL, AGXT, ALDH5A1, ASNS, ASS1, ATF5, CFTR, CTRC, GOT1, GRIA4, PRSS1, PRSS3, SPINK2
Column: v1.xml-Table_2-Unnamed_0

Paper: PMC8098858
